Paper: PMC6409466
Gene lists read by software from the paper's tables and supplementary files (Rummagene). Names were converted to human gene symbols, whatever the organism studied; row order is not kept.

Column: ajas-18-0375.nxml--Gene
Caption: retrieve gene sequence information. The primers for amplification of myokines and myogenic marker mRNA (**Table 1**)  List of primers for myokine and myogenic marker detectionIL-6IL-8CXCL2CCL4MyoDPAX7Myf5MyoGFHL1NFATc1GAPDH
Genes (6): PAX7 GAPDH FHL1 CXCL2 IL6 CCL4
